Source: Rummagene, which extracts columns of genes from supplementary tables. Genes are given as human symbols even where the study used another organism, and not in the table's order.

Genes (22): BIN1 HLA-DQB1 SORL1 TMEM259 CASS4 MS4A6A PICALM HLA-DRB5 CHRNA2 APOE ZCWPW1 CLU ADGRF4 FERMT2 SLC24A4 SPI1 CR1 TRIP4 TSPOAP1 ABCA7 INPP5D PTK2B
Column: ALZ-22-e71066-s002.docx-0-Locus_Name

Paper: PMC12802089
